Paper: PMC10546663 (part 7 of 8)
Gene lists read by software from the paper's tables and supplementary files (Rummagene). Names were converted to human gene symbols, whatever the organism studied; row order is not kept.

Column: 13058_2023_1705_MOESM6_ESM.xlsx-Table_S5-1-Unnamed_17
Genes (1903): NOA1 DOCK11 MANSC4 MYOC ABCC8 FOXI2 BACE2 TGFBR3 HEATR4 PRSS36 CNR1 THAP5 GTSE1 TTN SEZ6L USH2A GIPC2 MYRF PNMT TMEM116 VAV3 SCUBE3 IDO2 SH3GL2 JHY RETN DGKG WT1 CCL7 REEP1 PIR SCN1A CPLX1 TREH LGALS12 CNKSR3 TMEM176B ESM1 LRCOL1 CNTNAP4 MAPK4 KCNQ4 GPR83 PYGM LRRC7 SEMA7A SPINK8 MCM2 ADORA2A PENK LYPD6 P2RY1 SLC31A1 LDHD RGS6 ANXA10 ADGRB2 KCNAB2 PDE6B SLC25A18 VTCN1 ADAM11 TMEM45B KCNK5 TMC8 UBXN10 TTC36 CLSPN LGI2 ATOH7 RGR CEP295NL CENPH BARX1 CD164L2 BPIFB3 CTNNA2 GAPDHS SLC24A4 KCNA2 LEF1 S100A2 CA11 NCKAP5 SCTR CENPI SPEG OIP5 AIPL1 NSD2 CYP2W1 TBC1D31 CCNF ANKRD35 MFSD2A CTNS CKMT2 C4BPB KRT222 KCNIP3 CA6 MEP1A GSN DMRT3 IGF2BP1 SLC26A1 SYTL5 NOSTRIN CEP135 FATE1 CDC45 FGF1 LTBP4 MTFR2 ADCY2 DOC2A NPY RELN CFTR ERMN HSD17B13 RPGRIP1 TOP2A SPINK7 DTX4 CHRNA5 ERO1A ITGB8 DDIAS TAGLN3 MAPK8IP2 MYB BOC ARHGAP31 TEX14 TMEM266 FYN SFTPC CYP1A1 LYPD3 ARHGAP39 DLGAP2 SULT1C2 TMCO4 PROM2 LRRN4 PDE6H YBX2 TLCD2 LRRIQ4 ARSH KNL1 CCDC149 SERPINA3 TIGAR MOCS1 AMDHD1 STC2 POLQ STAC2 CSF2 PCARE KCNJ4 HAAO RIPPLY3 PLA2G4F SH2D5 NTAQ1 RS1 MICAL3 CCND2 GPNMB PARPBP IL22RA2 CAPS KIF19 NECAB3 MEIOB ATP13A4 LGI1 DNAH7 KLK2 RBP2 PLA2G3 LRP2 KCNJ11 PLIN2 SPINK6 MFSD6L NDST4 WDR72 PLK4 VASH2 PEBP4 SLC20A1 CRYBG2 KCNE3 TMT1B OTOP1 HSPA4L GPRC6A ITGB3 GJB2 KLHL13 GRID1 SLC6A15 NELL2 PIM1 ASPM KRT75 CCNE1 CDR2L LRRC66 PHOSPHO1 SLC43A3 SYNPR KCNK12 GRIA1 GJC1 HCN1 KBTBD6 DOK6 KCND3 CIMIP2A NEFM GRIA3 ALDH1A2 SYNPO2 KRT20 TNFRSF11B EGR4 CCDC85A TPH1 OVGP1 MROH9 GPR37L1 FGF9 PLCD4 KIF11 SPO11 JAG1 GSG1L HSD17B2 PTHLH BNIP3 MAL2 CHTF18 SLC6A12 FAM177B SCN7A QRICH2 AGTRAP ATG3 ALPL SLC38A3 HOXA11 ODF4 SEC14L4 PDE1C TBXA2R AP1S2 CCND1 SARDH CLCA1 NCAPD2 CCT8L2 TROAP CA4 KRT85 DHDH KIF14 SORCS3 GRM1 SLC16A9 NT5M VSIG10L CD38 MMP13 PLIN5 TMEM45A TMEM61 SLC22A16 CCDC180 SLC6A14 ABCC6 TEX12 MYO3A SNX31 COL21A1 RASAL1 MPPED2 MAB21L3 CCDC42 UBL7 DPY19L3 TEKTL1 CDNF MYOZ2 MUC5B CDCA2 FMO3 CDT1 TNFSF14 LPO CFAP46 USP2 KNG1 RSPO3 CITED1 COL6A3 BEGAIN SLC8A2 PRSS53 MAGEB18 CDSN KIF26B DLX1 SERTM1 ABCC4 TRIM77 MARCO ABI3BP C4BPA NPNT TRPV5 MYOT COL20A1 DNM3 CLDN11 DPP4 TDRD9 NDRG2 USP45 NDP RMI2 MEST PGK1 FAM221A PCDH7 PMEL SGO1 TCF24 CRYBA2 TLE2 FIGN MYL2 FAH CCDC102B SLC4A11 SNAP25 CCDC63 PTPRN S100A12 SEZ6L2 SP6 PLEKHG1 THSD4 CDC25A SLC44A4 PPP1R14A IGFL3 NUF2 TAFA4 CHODL TMIE CPQ TRPV6 TPPP2 ERAS DTL CDKL1 TG HOXD3 MAGEL2 AMIGO2 DMGDH TGM1 WNT16 TTK MAST1 NTF3 ACOT6 TTLL6 SPP2 TK1 PDYN NAV1 FZD2 BPHL RSPH1 GPR18 RACGAP1 ADRA1D TMEM132C COL6A5 WIF1 MTUS1 COXFA4L2 TUB NNT HOXD4 CPXM2 PRIMA1 SLC16A11 RNASE4 USP6NL RFX4 DNAH11 KRT14 GHR DNAH14 CYP26B1 ADAM12 AZGP1 CSN1S1 HTR3A STMN1 HEPACAM VWA3A SLC1A3 PTGDS EXO1 TMEM239 MYH7 ACSM4 KIRREL1 HAVCR1 TMEM65 FAM186A CPLX4 GLIS3 GATA5 NAA11 ACSL5 ST6GAL2 RIMKLA COX6A2 OSR2 FANCD2 MND1 IL2RA NTNG1 STEAP2 ATP6V0D2 TMEM72 PLG SLCO5A1 PIPOX STEAP4 SMIM31 SLC16A14 BMP2 GRM5 CREG2 CRLF2 CCBE1 SLC39A4 CA8 MUC4 SCGB1A1 KIF20B GPC6 SLC34A3 PLA2G12B TRPM6 MYO16 P4HA1 GRIA4 STOML3 SLC22A31 CPAMD8 FGFR4 TDRD6 ACVR1C IL23A PGPEP1L CIB4 RBM44 OTUD7A CD177 NFYA ABCG5 CMTM8 INCENP ISG20 MDGA2 ADGRG7 PFN4 TEC HCK TMPRSS3 TOGARAM2 UBE2U TRPV4 KIT SLC3A1 MMP24 THBS4 MCM10 ERCC6L TMEM51 ME1 NRCAM ANO3 CFAP299 GJB1 RNASE13 SYK CDC6 CEMIP SQLE MCM6 GFAP SYT10 IGSF10 SLC35F1 FHL2 PIP5KL1 GPLD1 PROKR1 RERGL CD36 OSM CDK1 R3HDML ADCY1 FRMPD4 SLC17A8 HR RPS6KA6 SDCBP2 NRG2 GPX2 ALAD SCRG1 RHBDL1 AQP9 SLC13A5 CLIC3 DRP2 CTNND2 CNTNAP5 MYH13 MMP11 EPHA3 ID1 CSF3 KCNG1 KCNQ3 MSC LRFN2 CNTFR CYTL1 ANKLE1 LRRN2 TNFRSF19 VNN1 GRIK1 ZFP92 ENPEP GRP SLC22A4 CDCA5 CDX1 GALNTL5 ENTPD5 BHLHA15 TNFSF11 IL21 ADRA2B SNTG2 AKR1C3 AGPAT3 CYP27B1 ATP7B INHBA PPFIA3 NKX2-5 SLC7A2 GFRA2 SACK1B CFAP57 CNFN GPRC5A NDC80 PGBD5 ENPP3 GATA1 ADGRG4 HCAR1 CLEC3B PHKG1 RASL11B CCKBR UROC1 MAPK12 MOGAT1 SHCBP1 RNF128 SEMA3D GABRB3 GRAMD2A TCF15 CCL17 RIMS2 SMC2 LAMC2 SLC36A2 LDLR KLHL4 TBX20 SCN4A ABCC12 PIMREG NOD2 FOSB VIPR2 CLDN18 AKAP6 SLC2A10 CYP26A1 ADH4 ACE AKAP4 KCNN3 NEFL CIP2A ESRRB CIMIP4 SPATA9 CRB1 ADGRG6 TMEM79 PASD1 KIF2C DCLRE1B CXCL17 AANAT SPAG8 CNTN5 RERG SYT13 CISH INSRR USP44 CES2 DOK7 DNASE2B FGGY LRP4 DMC1 CDKN1A TENM2 PAPPA CCDC172 LAMA4 SMPDL3A CNIH3 TMEM252 SPC25 SOBP MBNL3 GALR2 ANGPTL5 ADRA1B PDGFRA WNT7B CREB3L1 RDH16 PLK1 PRPH TTLL8 LYPLAL1 BMX EDN3 GLRA2 RILP COL2A1 HAS3 NEB MSI1 MTMR7 UGT2A1 CMBL PROKR2 PPCDC CDH19 TMEM92 TRPC7 HK2 CRYBB3 PRICKLE1 GATA3 OTOA KIF23 ALOX12B ADRB2 FAM117A WNT7A PTX3 CRACR2A REPS2 MYH4 ITIH1 WNT11 ASNS ADGRG2 ASCL1 MRAP MN1 UNC5D DLX3 TP53I11 TICRR RPTN FADS6 ASGR2 POU1F1 EPHB2 KCNN4 DKK1 PALM NPY1R MYH15 ELF4 CENPP ADAM30 TIMP2 SLC12A3 TMEM89 ADGRB1 PAQR9 TXNDC11 CD55 RTKN2 NRG3 CORO2B PTGIR CCDC160 EMILIN3 SPEF2 CEP55 CFAP44 NAALADL1 MYPN SLC45A4 SERPINE1 BPIFB6 PDE3B CA14 MNX1 HEPH NDRG1 ALDH7A1 BPIFB2 HOXC13 ADCY10 GPR25 UACA SLC14A2 ECT2 FNDC7 WDR49 MEP1B TSPAN14 EMID1 CYP4B1 LRRC73 TMEM150C HGH1 SMAD6 HEPACAM2 KCNF1 ATAD5 IQSEC3 IQGAP2 PROM1 TDRD1 DPF1 DBH ADAD2 KCNC4 EDEM3 GAS2 OPRD1 PAX1 VSTM5 KYAT1 CFAP251 DRAXIN CADM3 ASIC2 DEPTOR ACADM TMEM130 GFRA1 VWA5B1 FSTL3 IL37 FAM107B COMMD8 CENPA CACNA1F GRM3 BSPRY IL20 PAK5 CRNN GRK3 SEMA3C KCNH3 MSANTD3-TMEFF1 KLK8 BSND YIPF1 PRLR ACTC1 EFHD1 ATG10 APOBEC2 FKBP1B SALL3 NHSL1 CENPU TNFSF15 EHD3 SCEL CDK6 EPHA7 PROCR RDH10 RAP2B TOX3 SLC30A2 TMEM255A ARRDC5 SLC7A11 TBX1 RIMS4 IQGAP3 BTN2A2 PCP4 AGBL3 KIF15 DHRS3 PBK CHST9 NOD1 RBL1 WDR93 ABCB11 L1CAM FOXP4 SEC16B ABCA13 CYP19A1 CSRP3 WFDC3 RECQL4 NOX1 PLCXD3 LY6G6D COL1A1 TMEM229A RIMS3 PIGR HMX2 PAK1IP1 MCEE NEIL3 ABO FADS1 FAM3B MYORG GBP1 HOXB2 CBLN1 CXCL10 PDE6A DACT2 FXYD4 NMS BCAS1 SLC26A9 ANKDD1A S100A5 ENKUR PCBP3 FGF11 RIPPLY1 MYBL2 TGM2 SLC1A2 HHIP REXO5 HNF1B SLC27A6 PCDH20 CCDC170 CALML5 AURKA CDH2 GPR39 SLC19A3 KCNG4 C1GALT1 CSN2 KY S100A8 RRM2 CREB3L4 C1QTNF12 SERPINB11 LIF RORC DGKI ENO2 NEBL LMO1 SELENBP1 PIP CLCN4 ELL2 LTBP1 SEPTIN3 ARHGEF38 HMGA1 NEK2 INSYN2B PC XK TIAM1 HAO1 CENPE NMBR CLSTN2 CDCA8 KIFC1 FGFR3 KLF5 PAPLN HEMGN CDKN3 ADAMTS7 SPDEF PLA2G2D SPOCK1 RAI14 NRARP PLSCR1 MELK USH1C B3GNT3 HNMT SASS6 CENPK KRT80 CPT1C INS SLC7A8 ATP10B HDHD3 MMS22L SLIT1 TFRC MYBL1 PLPPR1 CCNB2 PROX1 MLPH EGF SULF1 TRIP13 SPATA21 HJURP SLC45A1 BHMT2 MT2A KCNT1 ITGA11 CPNE7 ARSG SNTG1 ANLN HSD11B2 MSX2 NYAP2 KRT32 HNF4G CELSR1 CBLIF ACADL BCHE LHX1 KCNJ3 SLC5A8 SLC6A2 RLBP1 DNAI1 FANCI ROPN1L PMAIP1 SREBF2 CMYA5 FOXC2 SLC22A10 MCHR2 WNT9B UBE2S CDCA3 RSAD2 SLC2A1 CSMD3 CLEC7A NSUN7 RAB27B KIRREL3 BTNL9 DOK5 HBEGF DOCK8 SEMA3E LOXL2 MC2R LYZL4 GOLGA7B PTH1R VAT1L FANCB HAND2 E2F2 HCRTR1 RASAL2 RAB11FIP1 SI ANGPT4 CATSPERH BICD1 SLC1A6 C1QL1 ATP6V1B1 HOXD8 TLX3 NRGN SERPINF1 CTSC UBE2C HPSE2 CTH ASCL3 HKDC1 BUB1B SPTSSB KCNK3 AVPR2 PLB1 MYH11 ACOT11 PTN HINT2 LYG2 TCHHL1 CYP1B1 SRRM3 TM7SF2 SMPX SLC44A5 NOL3 NUSAP1 CCK ADRA1A HTRA1 DNAJC5B SLC10A6 SHD DSCC1 OMG RAPGEF3 FBXO2 SLC16A6 PRUNE2 ARMC12 HOXB7 SPA17 SOSTDC1 CNP PIEZO2 MAGI3 PRSS16 FOXH1 STS MMP9 MIS18A MMRN2 ELMOD1 KLK6 NXPH3 COL15A1 DHRS7 ZBBX EGLN3 LCN2 PIP5K1B SLC6A7 DLG5 HS3ST2 PRKG2 EFCAB5 CD52 CCNB3 OGN RTN1 AQP4 POF1B B3GALT2 GAD2 ZNF683 NNAT SDK2 NR1I2 TGFB3 SMYD1 CERS4 SLC38A5 CLDN9 TBATA TSPAN8 ASAP2 CD101 CERS3 TMC6 CPS1 LRRC32 INCA1 UNC5C TDRD15 RBPJL TMEM141 MKI67 TMEM253 TRPM1 CIT BRIP1 TONSL KIF22 CA2 MYBPHL PHF24 ITIH2 MESP2 FANCM FXYD3 IL26 FCRLA ANKRD33B CADM2 DPP6 MGAT3 VWC2 SLC26A7 RNF8 IFNG KLK10 GPM6A ROS1 ANPEP GDF15 ATP6V1C2 PRSS21 SLC2A6 FAM20A AGBL1 PPAT RGS7 FOXM1 HHIPL2 IL20RA SERPINA9 NDNF RGS4 HMGCLL1 KCNS1 SRL MEIOC KYNU PLOD2 SPTLC3 GALNT13 CCNE2 SAMD12 LHX8 FBLN5 AFF3 LHFPL1 TKTL1 SLCO4A1 CELA1 ESR1 PDGFB DAGLA DCK RAD21 SACK1D KCNG3 HOXA2 AMPD3 IYD CDH8 LRRC2 CDH12 LDLRAD4 SPINK5 ANK1 RP1 ATP2B2 FRZB NPY2R ETNPPL ATP6V1G3 UPK1B SLC13A3 CHRNA4 FBN3 CHRNA3 HOXC6 ASB5 IKZF2 FAM184B LOXL1 PHF21B KLF9 ACAN CNTNAP2 FBXO5 H2AC25 BHMT ABCA5 HCN4 TMEM176A CARNS1 SLC10A4 B3GAT1 DEPDC1B SLC25A42 DCBLD1 SRARP CXCL13 ACOT7 DIRAS1 AMELX DPYSL5 RHEBL1 DNPH1 ALK JAKMIP1 SLC25A32 CHRDL2 COL5A1 CLDN6 TFPI2 BARHL2 WNT4 SIAH3 SHISA2 SLC6A17 TAT PTGR1 NME9 PCDH15 ERICH3 ENDOU PRG4 RGN NTM POU3F1 SDR9C7 TMEM25 FGL1 TCF7 CSF3R ASAP1 SERPINI2 DMRT1 BCL2L15 MANEAL ITGB4 IL17RD MYOM3 PRC1 TMCC2 PTGS2 NPB DNAJC6 SUSD2 INPP4B NLRP13 DNAJB5 SLC13A2 CIDEC DEPDC7 ZBTB16 ADAMTS8 CLMN SLC4A4 CASR RHCE HORMAD1 CELF3 GKN1 UNC80 DYNLT4 TMEM213 CIDEA PRDM1 DLGAP5 PRR11 COL16A1 ELAPOR2 ITPKA SMTNL1 ASCL4 SOX8 ACOXL TTC24 GARIN1A PLAG1 PDLIM3 TENM1 FOXA2 ACACB KCNK15 GLP1R AR MBOAT1 SLC12A1 GRAMD1B ST6GALNAC3 ANO4 PLA2G5 ABAT RTN4RL2 MSS51 WFIKKN2 CAND2 PLBD1 LRRC26 PLXNA4 TCF23 SYDE2 LRAT INA PDZRN3 CCNA2 FN1 EREG CRHR2 SLC38A4 GPRIN2 NOTUM LRRN3 CKM GABRA3 CLEC3A CHRNA9 ADAMTS13 PKHD1 FMO2 TM4SF1 POPDC3 TMEM100 OSBPL6 MAP1B TFAP2B PKD2L1 PTGIS SFRP5 CENPN GSTP1 MSRA GRIN2C CFAP74 LRRC1 LRG1 CSTA DCST2 SPATA4 TBC1D16 SGCE WWC3 RAD51AP1 UGT1A6 SPTA1 ZIC4 SORCS2 ATP12A ARHGAP20 AFF1 RTN4RL1 NTRK1 DPYS ADAMTS18 MOB3B BEND4 CA9 LALBA DNAH17 CENPF SPON1 UHRF1 IFITM10 CCDC68 NXPH2 SH2B2 EMCN SLC16A12 ID3 NEXMIF GALNT17 ECHS1 HAPLN1 ZP2 OGDHL SYNM PLAU NXPH4 AKAP12 KNSTRN AADAT PCNX2 KCTD8 ATAD2 SULT1C4 CTHRC1 FGF12 CUX2 RAB15 CNTN3 MYL11 OTOF CCDC80 HOXA3 CDH18 BTN1A1 RBP4 FXYD2 FOXF2 ABCC11 LRRC74B NKPD1 CDH22 TMEM52 ESPL1 CALB2 JARID2 BNC1 SYTL3 BRINP2 AGT SLC16A3 MTHFD2 CNDP1 SPC24 GLYAT HAUS7 GJB6 WNT8A CDCA7L ESCO2 DIAPH3 CLDN12 TRIML2 ZMAT3 TAS1R1 RHEX PDILT DEPDC1 GPR85 DNAJC12 FZD10 ANKFN1 CACNA1S DNMBP DKK3 NR1D1 VAX1 FAM91A1 FOXA1 KCTD4 ACP5 ENTPD3 GRIFIN CENPL PNMA6A NAALAD2 TNS4 STX19 RADX BAMBI STIL MXD4 SMARCD2 AGO2 GPR20 MCM4 GREM1 SEC31B SPDYA TMPRSS11E BEX3 CCDC73 ORC1 IL36R C19orf84 CYP2S1 TNFSF4 HROB CAMK1D SRPX2 PTH GRID2 SCML2 CADPS GPR162 GH1 MYL3 CES5A ASPN KIF20A SH2D6 RTTN ATP2A3 MB ST8SIA6 RNF122 CNKSR2 ENO1 MTBP TRIM10 ADAMDEC1 ZNF804B POLE CLDN2 KRTDAP POU2F3 MESP1 SLCO4C1 DDN KIF24 HASPIN DEFB119 DLX2 KNTC1 TBX18 RAB17 BCAT2 ESR2 ARHGAP36 F11 CDC25B FADS2 CXXC4 SATB2 DSG1 IGF2BP2 SLC26A4 ADGRF4 TIMP4 PRSS35 CAMKV S100B EMILIN1 SLC25A45 ST6GALNAC5 CCN4 SLC15A2 PRRT4 FGF14 GATM CD70 TMC5 CCL14 POMC AREG PLS1 RNF212 SOX9 SERPINE2 FGF21 CDH6 USP43 CAPN6 ADAM19 CD5L SLC17A1 NWD2 NIM1K TNFRSF18 VIT TMEM52B FZD6 ZNF697 CCL20 PPM1E KIF18B BMP4 CDC20 CACNA1E ATP10D PTPRN2 FOXI3 TLCD4 ACTA1 CRYZ ACOT12 HELLS NTN5 CD109 ZC3H12D ITPRID1 SLC35D3 GPR87 MYBPH CKAP2L CST6 ZYG11A PCDH9 GPX3 SETBP1 FRMD5 PTGFR POSTN CEACAM1 SLC43A2 NCAPH TLDC2 RASSF10 GDPD2 HRH1 DIO2 LLGL2 SNAP91 MISP PTPN5 PIK3C2G SINHCAF SLC5A7 SOX13 NPHS1 STAC SLC12A8 P2RX6 SLITRK3 PMEPA1 GAL3ST2 MELTF AK9 LHFPL7 LOXHD1 PDK4 XDH PADI1 ADAMTS19 BAALC MASP1 ANKEF1 HS6ST2 TSPAN18 ARRB1 KRT9 TMEM74 NCAN PGM5 HYDIN NES SDK1 GRIN2B ALDH1A1 SLC52A3 GAS2L2 TREML2 SFXN1 TNFRSF4 SERPINA5 CHRM1 NTRK2 ALLC PTPRD PKMYT1 BRCA1 COL9A2 F2 NXPE4 GCNT7 STK32A TSPAN33 DYRK4 PTPRT OCSTAMP ARR3 SLC2A3 LY96 CSN3 ST8SIA2 BCO2 ANKRD34B CEL MGP RUNX3 FSTL4 SP7 PXMP4 FGF18 PXDN DLK2 ZFHX4 APOA1 MYH2 ALDH3A1 FEN1 GDF5 DISP3 TLL2 SACK1F TMPRSS6 UNC13C PNPLA5 GARS1 HCN2 ELFN2 ASPRV1 SERPINA12 MAP7D2 DNA2 KLF15 ALDH1A3 PRRT3 KCTD14 MYBPC1 ANKRD1 GCGR CABCOCO1 MYLK3 OMD SPEF1 ANOS1 ENTHD1 TEX28 CENPM MCM5 ACE2 KLHL38 ACP3 MTHFD2L CRISP2 NPTX1 SEC14L1 FXYD1 STOX1 EPHA2 GJA1 BMP7 MAP2 MGLL TES LSS MGAM2 NRIP2 ATP2B3 CHAC1 ELAPOR1 WBP2NL ALOX15B MYRIP KIF4A PPP1R1A SERPINA11 RPH3A GALNT5 TMEFF2 GCM1 PDE7A DNMT3B TRH RAD51 TMEM132B MYL1 EPYC CHAF1A PLPPR4 MLIP CCS HSD17B14 NCAPG REEP6 OSGIN1 ECRG4 LAMB4 SHISA9 GABRA4 KCNN2 GPA33 WNT5B CSAD ADGRD1 GRID2IP SLC4A9 SPATC1L CARD14 SUOX RAPGEF5 SRMS SPARCL1 GIPR PLA2G2F NEURL1B THRSP B4GALT5 MYT1 ARHGDIB NOX5 UNC79 STK32B ACSM5 RASGRP1 PRKG1 DIPK1C ETS1 ZG16B CIMAP2 RAD51AP2 NELL1 GCNT4 ABCG8 PINLYP TEX22 EPHA4 STRA6 CDH20 FBXW2 AURKC SAMHD1 MMP21 SPATA3 LOX AHSG SMCO1 STAT5A WNT6 GAL3ST1 TTC6 TPBG SMAD9 MTCL1 PGR NCAPG2 E2F8 TMPRSS11D FNDC11 NEURL1 CYP51A1 AMBN THBS3 ASB9 DAPK2 DRD1 DAB1 EYA4 DCSTAMP KCNIP4 WSCD2 TULP1 SOCS2 GAS2L3 PLIN4 ORC6 CNTN4 CLGN CRMP1 LINGO2 DNASE1 UXS1 SAG RGS2 ABCA12 EPHX1 NCAPD3 THEM5 MCM3 NT5DC2 CELSR3 NOG GUCA1A RNF152 IGF2 CAPN13 RASL11A TPX2 GABRP TNR HAS2 PLK5 CNN1 HMGB3

Column: 13058_2023_1705_MOESM6_ESM.xlsx-Table_S5-2-Unnamed_9
Genes (166): SDK1 PASD1 TBX15 EFEMP1 MYOM1 MYBPC1 HAND2 LPO SLC6A7 SHOX2 VGLL3 LRRC74B E2F2 SLC9B2 EGF NRIP2 HGF CTSC LAMA2 PGBD5 DCK CDH15 EDN3 KCNC4 SI APCDD1L KCND3 KSR2 ITIH1 AKAP6 LGI2 PTH1R VAV3 SLC17A8 LALBA MUC4 DGKG SIM2 ANO4 ADM5 IGF1 LRRN3 LAMB4 UNC5C ANPEP IP6K3 MYBPH PROKR2 MT3 ATRNL1 MN1 WFDC3 CNTN3 REG3A STAT5A GRIA1 FGF12 TCF23 ZNF683 ANGPTL5 AFF1 CLDN6 GDF15 F13A1 SIPA1L2 ASGR2 TNFRSF19 ALDH1A2 NRCAM PRPH EBF2 BTN1A1 DMGDH HHIPL2 DTX4 PLA2G4F CUX2 WNT4 AKAP12 LYVE1 CPNE4 NMBR MYRIP TTLL8 CNTFR NEFM KCNG4 PGM5 LBX1 ESR1 CSN2 MYH15 TMEM45A IFI30 TMOD4 POPDC2 PAPPA2 ABCA5 JAM2 DYDC2 WNT6 PDE3B PLXNA4 SLC16A14 SPEF1 PIP5K1B ACKR2 GPX3 PRKG1 ASB5 DHRS9 NELL2 ITIH5 SLITRK3 CA12 FMO2 ITGB8 ACP3 INPP4B C1QTNF12 TAGLN3 NPY2R DCT ADRA1A KLHL38 GFRA2 CLSTN2 LDB2 SLC8A3 ITIH2 RTN4RL1 MB COL21A1 GPNMB NPY KCNJ11 BCHE NGFR MAJIN GRAMD2A CYYR1 BMX MYH7 KLF9 AFF3 NRN1 DNAH11 SYNPO2 LRRTM1 WFDC1 XPNPEP2 VWC2 CASQ1 CSPG5 MYOZ2 SYNM BTBD8 SLC38A4 SLC16A12 GRAMD1B FRMD3 FGL1 EBF1 STK32B FHL5 FILIP1

Column: 13058_2023_1705_MOESM6_ESM.xlsx-Table_S5-2-Unnamed_20
Genes (586): KY SMIM1 DLK2 GGT6 ARK2C ALDH3B1 LDLR LBP CFP TRIM22 TNS1 ADCY5 ATP6V1C2 KIF17 SATB2 CCND3 CDH1 CD300E ANGPT4 ASB5 CDH23 PCDH1 GRAMD1B PGR PPFIA4 ALX4 LRRC4B GPR162 SIGLEC15 PDGFA HEPACAM2 ADGRE3 ITGB6 ZC3H12D ERICH3 PNMA2 ITGB8 BST2 WNT5B ARHGAP8 LPAR3 SP7 MFSD6L APCDD1L MED12L DPYSL5 CHRNB2 ASS1 HSH2D ARRDC2 ARHGAP20 COL5A3 GCGR HOXA3 HTR7 LAMA1 LRP4 FAM241A LRP12 SALL3 NMBR FGD1 SH2D3A SCN1B LIFR SMO OASL TMEM266 LGI1 RAB11FIP1 FMO2 LHFPL4 CASQ2 HK3 TRIL PROSER2 ADGRF3 CLDN14 BEND6 FGF12 ADCY2 LURAP1L SLC30A2 PARD6G WNT7B DGKI LRRC17 ACSM4 MAP2 SNAI2 DEFB119 PTPRD DNM1 MB ADORA1 IL2RA SLC38A4 SLC44A4 PPP2R2C TCN1 ARHGAP28 RIGI WFIKKN1 TMTC1 SERPINA1 NTF3 AIF1L MORC2 PLCL1 ELOVL2 RASSF8 ACCS MYO5B SRGAP3 P2RY1 GASK1B USP43 MAMDC4 HAS2 CDO1 ISG15 PURG HIP1 NPTX1 SLC25A48 SCARF2 TBC1D16 TNFRSF19 BCHE UNC5CL MGAT5B TRIM9 GPC2 NKD2 RIPOR2 NNAT KBTBD6 PAH RAPGEF5 JAZF1 RNF213 SLC25A27 BCL9 MMP9 CCDC8 DNM3 CXCL16 TMEM169 CALHM1 HLA-DQB1 UPK2 DDAH1 ABCD2 SEL1L3 CNTFR INSYN1 GATM NRN1 COL7A1 NKX6-1 MALL PALM3 KCNK5 HERC6 CYBRD1 KCNJ2 BRCA2 GALNT13 PKNOX2 CIITA OAS1 PCP4 AOC2 GPRC5A COL2A1 DDX60 LTF SNN RASGRP4 STAP2 PRICKLE2 ZFP92 TYW3 RNF223 COL4A2 NPC2 CYP2S1 PLLP LAMC1 MYH8 SLC7A4 LY6E ADAMTS8 RHOBTB3 PLP1 IGLON5 SLC43A3 COBL BHMT2 ADAMTS16 MACC1 WASF3 ADM2 L1CAM RBMS3 GAREM2 PRSS36 MYOZ2 ACHE SLC29A4 SEMA4C SYNPR RTL9 SCML2 GCNT7 MUC20 DRD1 PIK3R2 IL36G PKDREJ INKA1 WIF1 SLIT1 GRB7 SACK1E MXD1 F11R KRT80 SLC15A1 PIEZO2 MMP16 FOXJ1 IL34 GATA5 RSAD2 FBXL16 GFRA2 CD9 ADAM23 STXBP6 FGFR3 SHROOM3 PANK3 OSBP2 IGSF10 AKNAD1 LIPH MIOX SFRP1 FAM3D CPLX2 EFNB3 PLEKHN1 SRGAP1 SSC4D ACER2 ZNF423 PLEKHS1 CXCL14 GAL3ST3 SLC5A5 PAQR5 NFE2 BCAS1 RAB9B PLS1 ABCA13 SMARCA1 NTRK3 ZNRF3 ADAMTS18 S1PR3 CCL25 CTSK EPHB1 GREB1 TMEM125 TGFBR3 MYO1A ASTN1 ATP6V1B1 MTSS2 NKD1 GPR179 SLC9B2 PANX2 CLU CD44 ADCY1 AMTN BOC POPDC1 PLA2G2F ENC1 TCF7 CASKIN1 UNC5C RASL10B MBOAT1 TLL1 VIL1 TMEM74 TTLL10 LRRK2 TMEM61 CYP1A1 IFIT1 ZMAT4 ARID3A NMUR1 LGR6 EMILIN3 MMP25 LZTS1 PREX1 PRLR RCN1 DLX3 MMP15 DOK3 ANXA3 KIF27 OCLN DTX4 SDK2 RTN4RL1 TTYH3 COL11A2 ALS2CL IL31RA ITGAM GPX2 UNC93A DAPK2 MEIOB KIAA1614 TF E2F2 KIF6 MUC15 LRRC4 TBX2 SHISA2 OXTR ACSL5 PRDM11 ERAS FAM178B PLEKHG1 EGF COL24A1 RTL1 SLC26A9 ADGRB2 RTP4 ADGB RPS6KL1 PPP2R2B MINDY4B GRID1 PRRT4 CMTM5 FBP1 CFAP77 EMB INSC MX2 CHRNB4 TENM2 SLC1A3 STRIP2 SCD5 SUSD5 TMC4 EFHD1 GLI1 KCNMB3 SLC2A9 CCDC187 HTR5A SBK1 RAB3B OAS2 RPH3A PKP2 STOML1 DUSP2 DNAAF11 SLC22A17 TMPRSS3 MTSS1 HUNK STON1 CYP2J2 FAM78B GPR146 KIAA2012 SMPDL3B SEC14L3 ADAMTS13 TMEM89 MPZ F2RL1 FAM110C HMOX1 CACNG5 BEGAIN TMEM38A CASTOR1 MYH15 IFI44L SIPA1L2 PRR15L ANO4 VGLL1 IRS2 UPK3B FILIP1 CPQ TSKU RASSF2 HS3ST3B1 CDH15 PTH1R RAB39A CAPN6 TP63 LEPR NRP1 SDK1 HAP1 KCNIP3 PCARE OLFM2 SEMA5A RAB44 CACNA1G SCNN1A TMPRSS13 TRAF5 STARD6 TMEM26 SCEL BCL11B LAMB1 MYBPC1 GRIP2 LAMB4 THPO LGALS9 TM7SF2 GREM1 MSI1 CCSER1 SLC8A3 CPXM1 XK AKAP6 SLC35G2 LGALS4 LRRN3 HS3ST2 DOK7 MYO3B CCDC39 RNF122 PLEKHA6 CHRNB1 VWA2 ARL4D RIPPLY3 RYR3 ACVR2A GABRE SEMA3A HOXA4 PXMP4 XAF1 SLC25A2 UPK3A ADAMTS17 DNALI1 LHX2 RAD18 TEX52 TIAM1 ZNF835 LRP3 IFNG AGT C1QTNF12 TCP11L1 CLIP3 NR1H3 COLEC12 CAND2 SEMA4G KLHDC7A EPB41L3 CCR8 RSPO2 SPTBN4 IGF2 RALGPS2 DHX58 DLX4 UST GATA3 IGSF5 DCHS1 SORBS2 ARHGEF16 EPS8L2 KCNK1 CGAS ADAMTS4 PLEKHG6 CSF2 PLEKHH2 WNT7A RAB6B FAM177B NECAB3 CCL17 GPR139 COL9A3 CHRDL2 PLEKHG2 IFI44 COL23A1 CLDN7 KCNG4 SMTN IL12A UPB1 CLDN1 SLC27A1 IL20RB PTGDS CD101 CORIN NOXRED1 CHN2 PITPNC1 KIRREL3 FGFR2 ANXA9 ADAMTS9 VSIG8 ESPN PAPPA2 XKR5 MAP2K6 NHERF1 SNTA1 CD74 CCN5 INCA1 GAS2L2 LVRN PTN GABRG1 VXN CLDN8 GABRP PRKG1 LRIG1 DNAH1 SIM2 PYGO1 IL1R2 RAB7B PRSS38 PPP1R14A PTPRS SV2A LTB4R CNIH2 PTPRG DHCR24 ANKRD24 CPE C2 MISP3 TNFAIP6 LRRC74B

Column: 13058_2023_1705_MOESM6_ESM.xlsx-Table_S5-2-Unnamed_33
Genes (812): OSM KYNU AZGP1 C4BPB SLC16A12 RAB15 FGD1 SCD5 RIGI ENC1 AIFM3 AGK KIF5C ANOS1 EBF4 SYTL3 BHMT2 CD164L2 ANKRD37 SALL3 BTBD8 IQGAP3 LGR6 KIF27 VWC2 NLGN3 GCGR TGM2 GALNT13 SCEL C4BPA VSTM2L PPP2R2B OASL PRDM11 IL1R2 SULT4A1 SPTBN4 GLI1 CMTM5 ICA1L ROS1 BHMT RTL1 CRACR2A DNA2 AGT PPM1L PDE6H DEGS2 GJC1 PRKAR1B CENPM NELL2 LDB3 ISG15 TROAP CUBN SCN1B ESR1 GGT6 HCK SLC38A3 RBMS3 ADAMTS18 REXO5 CD44 HEPACAM2 ABTB2 ARHGEF11 LRP4 GLS2 GNB3 MAP3K15 MSANTD3-TMEFF1 ATP6V1B1 SH3GL3 MTSS2 ADAMTS16 RASEF CLDN14 CRYGS PLA2G5 PXMP4 PLIN5 ERMN EME1 PIEZO2 DSN1 UPB1 LZTS1 DLX4 SLC4A3 TAGLN3 HGFAC ENPEP MED12L KCNH3 TGFB3 TRPV6 HOXA4 CPAMD8 ART4 ARHGEF38 ITIH2 PDE4A HRH1 KCNJ3 HIP1 RGS6 MAMDC4 CCDC138 UNC5A ADAM23 SI PLEKHG6 MAP2K6 BEND6 PROKR2 PKHD1L1 RTN1 RILP MAJIN FOXA1 ANKDD1A CCN5 MMP15 MSX2 TF GPC2 CYP2S1 ATP2B3 AKNAD1 CLEC3B TMEM266 KCND3 TSPAN5 TMEM38A MARVELD3 DCX IFI44L PPP2R3B ACOXL LYRM7 FAM107B SLC25A48 ETV5 COL23A1 CCND3 ADGRF3 CHN2 VSIG8 ERBB4 PROX1 PURG RECQL4 UCN METTL24 CADPS KCNN2 CCDC190 ACCS AGER FAM110C MGP GPR37 SEMA4G EFNA3 MSI1 MUC1 IP6K3 HEY1 DDX25 EMX2 WRAP73 JAG1 SLC25A42 TMEM132B AADAT SLC38A4 DNAH1 ADCK2 HS3ST3B1 TK1 SERPINA11 REG3A GCNT7 CCN3 ITIH5 RAD52 CCDC150 GNG13 LRRC4 CNTN3 TRIM22 KCNK1 MXD1 PREX2 LEF1 CASQ2 MTARC1 ZBP1 NRSN2 LTF COMP COCH TPMT CAPS2 EXO1 ARMH1 KLK4 IGF1 CUX2 RARB VAX1 RCOR2 SCML2 TONSL NCALD TMEM144 CCDC170 EFEMP1 FHL5 EMP2 SPOCK3 DEPDC1 PNMT PSD2 LYVE1 GDF15 SERPING1 CDKL5 SLC25A27 PTGES UPK3B CHODL IL18R1 PPP1R1B NWD2 NKX6-1 MFSD6L XAF1 ABRA EFCC1 FOXA3 CLEC4G MMP17 GPNMB EPHB3 DOK3 UNC5CL FBXL16 ERICH3 SLC18A2 TSPOAP1 RASGEF1B TXNDC2 PGM5 TP73 SCNN1A VTN IGFLR1 SIAE FANCA RIMBP2 CTSC BMPR1B DKK1 MYL5 ZNRF3 NPY1R TBX6 ARL4D GTSE1 SYNPO2 HHIPL2 LAMA1 PIP5K1B SV2A CCL13 KCNJ11 ADM5 SLC16A14 MYO1A SLC29A4 INSYN2B LBP ADRA1A CLIP3 EFNB3 CLIC5 COBL TMTC1 KEL ANXA9 ESRRB SORBS2 HTR7 AMBN CAPN6 TMC5 SNX22 DTL GRID1 ATP2A3 CDO1 REEP2 MYO5B MINDY4B JAG2 NKX2-5 DHRS9 CIART MMD LEPR APOC2 COL11A2 TMC4 TMOD4 TRIM34 PLEKHA4 LRRC46 CGAS TFAP2C MMRN1 DEFB119 TCF7L2 CCDC69 BRSK2 LAYN SYNC TTYH1 PAH DDX60 RUFY4 ALK SEC31B HAP1 RASL10B TMOD1 GGN RTL9 CSPG5 EMB CGNL1 NOXRED1 GPSM2 COL14A1 HAS2 SLC31A2 NRIP2 PCDH1 SHROOM3 ACSM4 TFRC RNF128 BTBD3 SLC43A3 CDH1 NQO1 GREM2 TEX52 PROB1 ACHE ADAMTS4 PIGR TNNC1 SFI1 DLX3 ADAMTS6 ITPKA LRRC2 SLC14A1 TNFSF11 ERAS KCNIP3 VWA2 KIAA1614 PLA2G4F WFIKKN1 HOXA2 SLC46A2 GPX3 TMEM169 ZNF683 ARHGAP36 KCNAB3 BCAS1 SAMD14 MUC20 SCN3B MGAM FZD9 PARP14 HSH2D ETV4 PTCH2 ABCD2 FAM169A OAZ3 CCDC187 SSC4D C7 IL34 DLX1 SLITRK3 XPNPEP2 GABRP AMPD3 SUSD5 PIK3R2 STK32B TMEM45B ASIC3 SLC27A1 IL36G RSPO2 PDGFA PANX2 DIO2 SLC5A5 ABLIM2 KALRN LDB2 SLC7A4 BRICD5 TMEM59L TBX15 DLEC1 GPR162 STC2 S1PR5 RAB39A FOXJ1 SPINK8 MIOX CABP7 PDZRN3 ATP2A1 ZNF396 CATSPERQ SGO1 DLX6 HPGDS ORC1 SHISA6 SLC25A41 TNXB MISP3 LRRC26 C5 SLC30A2 CLDN6 CDH23 ADAMTS17 GAL3ST2 RABEPK INKA1 NOXO1 CFI CD74 ADAM11 SYNGR4 MUC15 FOXF2 NECAB3 GHR CFAP77 TEX14 CENPH NFE2 PREX1 PLS1 LARGE2 PPP2R2C E2F3 CYBRD1 PCDH7 PGR CD244 EPS8L2 PLEKHS1 STK32C OXTR POPDC2 FMO3 THBS3 ABCA5 DNAAF11 DGKG SMTN LGI2 TMEM79 PHOX2A CLCN2 AKR1C3 CASTOR1 ACKR1 C2 PRLR NMRAL1 KCNQ5 NECTIN1 ST8SIA1 WNT4 DRC10 MPP3 THPO ANPEP PGBD5 EFHD1 ADM2 GREM1 APOE CCL3 MAB21L1 FBN2 CLDN8 CHST1 KLHDC7A SYNGAP1 PLA2G4D CHTF18 CCDC78 RSAD2 DLX5 CRYM ASGR2 APC2 BST2 SHISA2 IFIT1 NT5E INCA1 SLIT1 PPP1R1A SLIT2 ALDH1A2 TMEM61 CLEC2L PODXL2 ARRDC2 SLAIN1 GABRE NTRK3 RPH3A SLC2A9 HOXB3 SH3TC2 ABCC11 STARD6 ADH4 PENK SNAI2 CCDC180 NSUN7 ROR1 CYP2F1 CLU ANKRD66 MXD3 REEP6 ELOVL2 OVGP1 PLEKHA6 RNF43 SIX2 PLEKHH2 CHRNB2 SPEF1 SLC13A3 KIF6 CCDC158 AKAP12 CDC7 GALNT15 KAZALD1 DEPDC5 DHX58 VPS37D RSPH9 SH3TC1 VEGFD GRIP2 GEN1 TRIL SERTM1 INSYN1 PKMYT1 TESMIN SH2D5 TIAM1 CCL25 SCUBE3 HOXA3 KCTD14 G0S2 PRR22 BHLHA15 LIPH GATA3 DPYSL5 DDAH1 ATP12A RTP4 PSRC1 VAT1L CENPU ANKRD24 CYP2J2 PITX1 BOC NTRK1 KIF17 MB21D2 SACK1E IGSF5 KBTBD12 GABRG1 DPF1 RAD54B PCSK4 TFAP2B AOC2 CHRM4 NNAT IRS2 GFRA3 MRPL51 SH2D3A RAB6B MMP16 FAM222A STAP2 GPR146 IL20RB ENPP3 LGALS4 RNF213 AFF3 ARHGDIB NELL1 POLE MOCS1 F11 BSN CADM4 LRRTM2 GALNT17 PRR16 ABCC4 GATA5 ANKLE1 GIPC2 BNC1 NKD1 PALM3 CASQ1 ANGPTL1 SYT8 NTM CPNE4 GAPDHS CPXM1 CCDC39 CENPW DUSP9 XK CASKIN1 ACKR2 CPNE7 HOGA1 BNIPL ASPM RBBP8 SLC30A3 WNT3 CLSTN2 MT3 NMUR1 TMEM26 TECRL THBS4 ABCB11 MX2 THEM5 MLPH POF1B ITGB1BP2 DMGDH OAS2 PLEKHG2 VGLL1 ZC3HAV1 DNM3 ALDH3B1 KCNMB2 NTS MORC2 GLI3 CPQ ITIH1 NMNAT2 HTR2B ANGPTL2 PDK4 DLK2 BTN1A1 PRRT4 ACACB PDZK1IP1 IFI44 FGL1 SLC6A7 PCSK1N SEMA3C FGF4 LMOD2 BRCA1 EPYC CIT LTB4R PSMC3IP OLFM2 WNT7B CD8A PTPRD EPHA7 SLC2A11 RIPOR2 SERP2 MMP25 TRIM54 CCDC18 CBX2 DNAJC12 XKR5 CHRDL2 TRIM63 NPY2R RSKR F13A1 PIP5KL1 RCN1 SCRG1 F8 CNKSR2 FRMD3 ADCK5 NPPC BSPRY KIAA1549L SLC44A4 FOXI3 SP100 CSN2 RHOBTB3 CDCA3 STAT5A ARHGEF16 IGF2 CA8 GLP1R KCNK5 RAB3B PPFIA4 GCM1 CPLX2 PCDH20 SEMA3A CNIH2 ANXA3 LALBA TYW3 C6 MUC4 CORIN SLC10A4 MAL PROM2 HES5 PLP1 SPOCK1 NRCAM BCHE MEX3A BRCA2 HROB ADRB2 JHY IL2RA ALDH1L1 ACSL5 ADGRB2 GARIN1A SMPDL3B GAL3ST3 UGT2A1 CYP1A1 CACNB4 SLC1A3 NCS1 ADAMTS13 KNTC1 IGLON5 KIF14 MYF6 PLB1 MT2A COL9A3 RORC FGFR2

Column: 13058_2023_1705_MOESM6_ESM.xlsx-Table_S5-9-Unnamed_1
Genes (383): TEX52 MYO5B AZGP1 TRIM34 PCDH20 COMP ACKR1 XPNPEP2 GABRG1 CCND3 CD44 PGBD5 WNT7B ABLIM2 ACSL5 SLC25A42 CPQ GCGR XK SPINK8 C7 LYVE1 CD244 PRLR PARP14 KLHDC7A TRIM54 TMEM132B FMO3 UNC5A MARVELD3 TRPV6 BCHE MUC4 ASGR2 STK32B NSUN7 ARHGDIB SLC18A2 ROS1 SEC31B SERPING1 NPY1R ATP2B3 LDB2 ISG15 F11 PIP5K1B KYNU NTM KCNK1 PNMT GAL3ST2 IL2RA SLC6A7 UPK3B CNKSR2 PDE4A CRACR2A RASEF PXMP4 IGF1 SLC16A14 NELL1 DIO2 ZC3HAV1 ATP12A GPR146 PIGR ANPEP KCTD14 XAF1 TNFSF11 STAP2 MTARC1 BNIPL CABP7 ACSM4 C2 TMC4 ENPEP POF1B SLC7A4 VWC2 PCDH1 RORC NELL2 NPY2R RGS6 DDX60 RTP4 NRIP2 CNTN3 KCNK5 ADM5 ATP6V1B1 ARRDC2 SIAE AMBN ENPP3 NTRK1 CLIC5 F13A1 DMGDH GCNT7 DGKG SMPDL3B DHRS9 PROKR2 GPX3 PRR16 KCNN2 CGAS ABCA5 OAS2 HPGDS AKR1C3 PKHD1L1 MLPH CCDC170 AADAT NRCAM ZBP1 IRS2 METTL24 ANGPTL2 SORBS2 F8 ITIH1 OAZ3 SLC31A2 IL34 MX2 CCDC180 LALBA UCN SHROOM3 SCN1B PGM5 CPNE4 SLC38A3 NQO1 FAM110C PLS1 DNAJC12 FOXJ1 CCDC69 SERPINA11 TMEM61 CD74 FOXA1 IFI44 CCL13 LIPH GALNT17 NWD2 RIMBP2 SLC25A48 AFF3 GCM1 COCH PROB1 BTBD8 MIOX WNT4 SLC2A9 CYP2J2 ATP2A1 LGI2 IP6K3 ACACB STAT5A FAM107B CPAMD8 ERBB4 UGT2A1 LRRC26 ACOXL HHIPL2 SCNN1A CLU FUT1 COL14A1 KBTBD12 AMPD3 PAH GLP1R BHMT ATP2A3 MOCS1 SLIT2 MSX2 GALNT15 TGFB3 VTN HTR2B C4BPB SCEL C5 TMOD4 GATA5 RNF213 MMRN1 MINDY4B PDK4 ADRA1A SH2D3A CASQ1 ANXA3 GALNT13 SCN3B SLC14A1 THBS4 RTN1 GABRP MUC20 CYP2S1 ADM2 ARHGEF38 GATA3 CTSC OXTR SYNPO2 TMEM45B STK32C GREM2 DHX58 ESR1 PLEKHG6 C6 DEGS2 GPNMB CD8A RNF128 EPS8L2 CFI BHMT2 SERTM1 CA8 CDH1 ART4 CYBRD1 EMP2 ADRB2 ANGPTL1 SLC30A2 RAB15 TBX15 SLC43A3 LRRC2 ZNF683 SH3TC1 EFEMP1 VWA2 ABCC11 CFAP77 C4BPA IGSF5 GAPDHS ALDH3B1 NTS RASGEF1B MAB21L1 ARHGAP36 MISP3 RILP SLITRK3 SLC46A2 PROX1 SEMA3C TMEM144 CD164L2 PLEKHA6 CGNL1 FGL1 LDB3 MGP TMC5 UNC5CL JHY DNM3 HRH1 FHL5 PDE6H KCNJ11 CCN5 CLEC4G BTN1A1 CCDC187 PPP2R2B SYTL3 SI LEPR PCDH7 POPDC2 TMOD1 PDZK1IP1 TRIM63 BST2 PLA2G4F ITIH5 MUC1 MAL RIGI SLC5A5 TMTC1 PGR ARHGEF16 BHLHA15 PALM3 EPYC PLA2G5 MFSD6L PPP1R1A TMEM79 PPM1L IFI44L PLEKHS1 CSN2 ACHE CLDN8 SEMA3A MT2A ANXA9 ADH4 TNXB SLC13A3 MT3 KCND3 VEGFD PROM2 SLC16A12 RSAD2 REEP6 PREX2 IFIT1 SPOCK3 MUC15 ITIH2 CCL3 LBP ABCB11 EFCC1 CADPS GIPC2 TGM2 AKAP12 ACKR2 COBL CLSTN2 GHR OASL SLC44A4 EMX2 TESMIN TRIM22 SLC38A4 CUX2 MMP15 KCNMB2 TFAP2B HSH2D ESRRB EFHD1 HEPACAM2 SP100 NOXO1 CYP1A1 KLK4 REG3A BSPRY ALDH1A2 VGLL1 PLA2G4D ALDH1L1 NCALD CLEC3B FRMD3 SACK1E GGT6 CCN3 STC2 LTF

Column: 13058_2023_1705_MOESM6_ESM.xlsx-Table_S5-10-Unnamed_1
Genes (431): SH2D5 GEN1 POLE CCDC18 ERMN LARGE2 ELOVL2 RNF43 SNX22 COL23A1 SNAI2 CHTF18 CLDN14 TSPOAP1 JAG1 DLEC1 RBMS3 SCML2 FZD9 EPHA7 FOXI3 SAMD14 KCNH3 MAJIN COL11A2 KIF17 OSM AKNAD1 MB21D2 NNAT OLFM2 FGFR2 CHODL CDO1 CHST1 TFRC GNG13 KCNIP3 CLIP3 ICA1L ANKLE1 SYNC ITGB1BP2 MMP16 MGAM DLX4 ABRA SLC1A3 TROAP GPSM2 GDF15 CCDC190 CASQ2 KCNAB3 CAPS2 TMEM266 KIF27 SYT8 ANKRD66 PRRT4 IGLON5 CPXM1 SLC10A4 COL9A3 RARB HS3ST3B1 CCL25 CIT MAP3K15 SIX2 ZNF396 TMEM59L GLS2 TNNC1 DPF1 NT5E PDZRN3 PSD2 DDAH1 RUFY4 KIAA1549L TSPAN5 DNA2 PANX2 WFIKKN1 AOC2 SLC29A4 CLCN2 PRDM11 ENC1 IL18R1 SV2A PLB1 MXD1 ITPKA FGD1 IQGAP3 CDKL5 SUSD5 BSN SLC25A41 CDC7 HCK CDCA3 RIPOR2 VPS37D MMP25 SPOCK1 RTL9 BCAS1 PENK BTBD3 CRYGS CNIH2 GLI3 PIK3R2 PRKAR1B LAMA1 FANCA TTYH1 CBX2 THPO ANOS1 TXNDC2 RTL1 SCD5 SCRG1 TCF7L2 ACCS SPTBN4 SLIT1 BEND6 LGR6 MORC2 TPMT APC2 CUBN ST8SIA1 CYP2F1 ERAS PPFIA4 RCN1 TECRL CHRNB2 ADAMTS17 CSPG5 INSYN2B PDGFA ROR1 GRIP2 NECAB3 PLEKHA4 FAM169A HAS2 MAP2K6 REXO5 ADAM11 APOC2 GFRA3 LYRM7 RCOR2 UPB1 KIF6 LRRC4 SYNGR4 BRCA1 PIEZO2 GNB3 PURG KIAA1614 PLEKHH2 RAD54B GAL3ST3 GREM1 HOXA2 CCDC78 MSANTD3-TMEFF1 ADGRB2 DEPDC1 TBX6 THBS3 ABCD2 FOXF2 SLC25A27 CCDC39 BOC LZTS1 SLC4A3 ETV5 GRID1 INSYN1 CACNB4 CATSPERQ BNC1 PSMC3IP KIF5C RABEPK GGN EFNB3 KEL ETV4 CCDC138 TMEM169 TEX14 TRIL VSIG8 IL36G CCDC150 DSN1 SPEF1 SALL3 E2F3 VAX1 WNT3 HOXA4 RASL10B RBBP8 CPLX2 NKX2-5 FOXA3 IL20RB NOXRED1 INCA1 MXD3 ADAMTS4 NMUR1 CLDN6 CAPN6 CHRM4 DNAH1 CHN2 IGFLR1 SHISA2 CRYM HAP1 PCSK1N SERP2 ASIC3 CMTM5 NKD1 CIART KAZALD1 GLI1 EFNA3 HOXA3 LEF1 HROB REEP2 WRAP73 FUT1 PKMYT1 HGFAC CENPM HIP1 CORIN ADAMTS6 JAG2 INKA1 SEMA4G MYO1A TMEM26 FAM222A KNTC1 ERICH3 CLEC2L RAB6B ANKRD24 ADAMTS13 NMNAT2 CPNE7 TONSL MRPL51 RPH3A PODXL2 MTSS2 ANKRD37 MPP3 CASTOR1 ORC1 APOE BMPR1B STARD6 TYW3 MED12L SLC27A1 DOK3 PIP5KL1 RECQL4 RAB39A MSI1 MMP17 DDX25 DRC10 EXO1 GABRE TIAM1 RAD52 S1PR5 SCUBE3 LRRTM2 VSTM2L TAGLN3 DNAAF11 CENPH TP73 SGO1 DKK1 PCSK4 PLIN5 IGF2 NRSN2 MMD ABCC4 PTPRD ADAM23 DLX6 TF CENPW BRICD5 NTRK3 NMRAL1 NKX6-1 BRCA2 IL1R2 DUSP9 DLX5 RSPH9 PPP1R1B ARHGEF11 BRSK2 RHOBTB3 ADCK2 PREX1 NECTIN1 FBN2 SHISA6 DLK2 KCNQ5 PPP2R2C PHOX2A MAMDC4 ARMH1 ABTB2 ANKDD1A ADAMTS18 XKR5 SFI1 SLC30A3 SH3TC2 ADCK5 LMOD2 DEFB119 GARIN1A NLGN3 EBF4 FBXL16 CDH23 DPYSL5 TMEM38A LAYN EME1 GPC2 ASPM EMB PITX1 CHRDL2 SLAIN1 RSKR ADAMTS16 PTGES HEY1 DCX GJC1 RAB3B PLEKHG2 LGALS4 RSPO2 SMTN CENPU KCNJ3 SYNGAP1 ALK SSC4D LRRC46 HES5 NPPC DLX3 DLX1 ARL4D CADM4 PSRC1 CCDC158 GPR162 AGK GTSE1 DEPDC5 AGER NCS1 OVGP1 ZNRF3 SH3GL3 SLC2A11 G0S2 PTCH2 EPHB3 AGT PRR22 MEX3A DTL VAT1L HTR7 NFE2 AIFM3 TK1 ADGRF3 HOXB3 MYL5 LTB4R PPP2R3B SULT4A1 TFAP2C KIF14 CASKIN1 LRP4 MYF6 FGF4 THEM5 HOGA1 PLP1 KALRN GPR37
